Paper: PMC7706387
Gene lists read by software from the paper's tables and supplementary files (Rummagene). Names were converted to human gene symbols, whatever the organism studied; row order is not kept.

Column: etm-21-01-09475.nxml--Target_gene
Caption: gene dependent on the type of cancer, as discussed in detail in further chapters (**Table I**)  Function of miR-30b in different types of tumors and the possible target genesSnail-PAI1EIF5A2HOXA1ITGA5, PDGFRB, PI3K/AktGNA13KITENINKRAS, PIK3CD and BCL2SIX1EFGRPRRT2MTDHRECKp53DNMT3A, USP37TIA1Rab18Cthrc1EGFRPAI-1NT5E
Genes (12): EGFR, EIF5A2, GNA13, HOXA1, MTDH, NT5E, PRRT2, RECK, SERPINE1, SIX1, TIA1, VANGL1
